Paper: PMC12116553
Source: Rummagene, which extracts columns of genes from supplementary tables. Genes are given as human symbols even where the study used another organism, and not in the table's order.

Column: Table_1.XLSX-Sheet1-Unnamed_1
Genes (446): ABHD8 ABTB2 ACAD11 ACAT1 ACHE ACMSD ACO2 ACOT8 ACVR1C ADAM10 ADAM23 ADGRL2 ADM ADORA1 ADPRH ADRB2 AEN AKAP13 ALAS1 ALDH1L2 ALPK1 ALPK3 ANK3 ANKRD44 ANKRD52 ANKRD9 ANO6 ANXA1 ANXA3 AOAH AOPEP AOX1 APCDD1 APIP ARID5B ARRDC4 AS3MT ASPH ATF7IP ATG5 ATP11B ATP1A1 ATP1B1 ATP23 ATP2C1 ATP5IF1 ATP6V1C1 ATP8A1 AUTS2 BCAS4 BCS1L BDH1 BMP5 C12orf57 C1R C21orf91 C2CD2 C6orf136 CALU CAMKK1 CARD14 CAT CAV1 CCDC106 CDC7 CDH19 CDV3 CEP120 CEP152 CEP350 CERT1 CFD CHCHD10 CHCHD4 CHMP4A CKB CKMT2 CLDN4 CLEC2L CLIC4 CLINT1 CLMN CNTN1 COG5 COPB2 COQ6 COQ9 COX6B1 COX7A1 CPED1 CPNE1 CRAT CRBN CREBRF CRNKL1 CRYBG1 CYBRD1 CYC1 CYP20A1 CYP26A1 CYP2F1 CYP4V2 DCTPP1 DDHD1 DDI2 DDX50 DDX6 DENND4C DIO1 DIO2 DNAH7 DNAJB4 DNAJC22 DNPH1 DOK7 DPEP3 DPH7 DUSP14 DUSP26 DYNLT5 DZANK1 DZIP3 ECHDC1 EDNRB EIF4A2 ELF2 ELL2 ENDOG ENPP2 EPC1 EPOP EPS15 EPS8 ERMP1 ERO1B FABP3 FAM117B FAM170B FBXL15 FBXL5 FBXO30 FBXO32 FERMT3 FGF2 FGL1 FIG4 FJX1 FNDC3A FNIP1 FST FYB2 GABBR2 GADD45A GALE GALR3 GATM GBE1 GHR GINM1 GJC1 GLCE GLYAT GNAI1 GNAI3 GOLIM4 GOT1 GOT2 GPR137B GPR183 GPT GPT2 GRAMD1B GRAMD1C GRPEL1 GSS GTF2E1 GYG1 HBP1 HCN2 HERC6 HGS HIF1A HLA-DRA HLF HMGCS2 HOOK3 HOXA5 HSD17B14 HSD17B4 HYCC1 IDH2 IDO1 IFIH1 IFT57 IGF1 IGSF3 IL17RC IL1R1 IMMT IMPDH1 INPP5F IQGAP2 IQSEC1 ITCH ITGA7 KCNH5 KCNK3 KIF2A KIZ KLHDC7A LBP LBR LIN9 LLGL1 LMOD1 LRRK2 MAL2 MAN1A1 MARK1 MAT2B MCAT MCFD2 MCRIP2 MCTP1 MDFI MDH2 METTL17 MFSD1 MFSD11 MICOS10 MIDN MITF MLYCD MMACHC MPEG1 MPV17L2 MRC1 MRPL12 MRPL16 MRPL28 MRPL41 MRPL54 MRPS27 MSH2 MSRB3 MTFP1 MTURN MX2 MYH6 MYNN MYO19 MYO1B MYO5A N4BP2L1 NAALADL2 NAMPT NBEAL1 NCK1 NDE1 NDUFA6 NDUFAF8 NDUFB4 NDUFB7 NDUFV1 NEK7 NET1 NHSL3 NIBAN1 NIT1 NME3 NMRK2 NOS3 NPR3 NR1D2 NR2F6 NR3C1 NRIP1 OAF OGA OGDH OLR1 OSBPL8 PANK1 PARP14 PCDH9 PCF11 PCYT1A PDCD4 PDE1A PDE5A PEX19 PGAP6 PGRMC2 PICALM PIGK PIK3C3 PLA2G2C PLEKHH2 PLOD2 POLR3H POT1 PPFIBP1 PPIF PPM1B PPP1R15B PPP5C PPTC7 PRADC1 PRELID2 PREX1 PRKAA1 PROS1 PRXL2A PTGES2 PTGR1 PTPRD PURB PYGM RAB15 RAB32 RASA1 RASGEF1B RB1 RBBP5 RBM39 RBM45 RCOR2 RDH12 RDH13 RFTN2 RHBG RHOBTB3 RILPL2 RIMKLA RIT1 RMND5A RND2 RNF169 RNF19A RNF38 RNF8 RO60 RRAS RUFY3 SAMTOR SBF2 SCO2 SDC2 SDE2 SEC14L6 SEC63 SEMA3E SERINC1 SERINC3 SESN1 SESTD1 SETBP1 SFT2D2 SGCB SH3D19 SLC12A6 SLC22A5 SLC25A11 SLC25A12 SLC25A24 SLC25A33 SLC25A42 SLC26A2 SLC30A3 SLC35F2 SLC39A10 SLC40A1 SLC46A3 SLC4A10 SLC6A4 SMARCD3 SMG1 SNTA1 SNX14 SOAT1 SP3 SP4 SPEF2 SPRY1 SPTLC1 SSPN ST3GAL6 STAP2 STARD13 STEAP4 STK3 STX12 STX7 SYNE3 TASOR TBC1D23 TBL1XR1 TCF7L2 TEKT2 TEX264 TFF2 TFPI TFPT THOP1 THRSP TIMM50 TMEM132C TMEM147 TMEM192 TMEM238 TMEM266 TMEM79 TMTC1 TMTC2 TNFAIP6 TOGARAM1 TRABD2B TRIM44 TRMT1L TRMU TRPC1 TRPS1 TTC21B TUFM TXNIP UCP1 UFL1 UHRF2 UQCRQ USP2 USP25 USP46 VIRMA WASHC4 WDR48 YWHAZ ZBTB10 ZC3H12C ZC3H7A ZDHHC13 ZDHHC17 ZFP57 ZMYM2 ZNF106 ZNF239 ZNF672

Column: Table_2.XLSX-Sheet1-Unnamed_1
Genes (124): ACO2 ACOT8 ADORA1 AEN AKAP13 ALAS1 ALPK3 ANKRD9 ANXA1 ANXA3 ATP5IF1 BCS1L BDH1 C12orf57 C1R C6orf136 CFD CHCHD10 CHCHD4 CHMP4A COG5 COPB2 COQ6 COQ9 COX6B1 COX7A1 CRAT CYC1 DCTPP1 DDHD1 DDX6 DNPH1 DPH7 DUSP14 ELL2 ENDOG ENPP2 FBXL15 GALR3 GOLIM4 GOT2 GPT2 GRPEL1 GSS GYG1 HCN2 HLA-DRA HLF HMGCS2 HOXA5 HSD17B4 HYCC1 IDH2 IMMT IQSEC1 ITGA7 KCNK3 KLHDC7A LBP LBR MCAT MCRIP2 MDH2 METTL17 MICOS10 MLYCD MPEG1 MPV17L2 MRPL12 MRPL16 MRPL28 MRPL41 MRPL54 MRPS27 MYO19 NDUFA6 NDUFAF8 NDUFB4 NDUFB7 NDUFV1 NIBAN1 NIT1 NME3 NOS3 OGDH OSBPL8 PANK1 PDCD4 PEX19 PGAP6 PPIF PPP5C PPTC7 PTGES2 PYGM RHBG RILPL2 RND2 RNF169 RNF38 RRAS SDE2 SEC14L6 SERINC3 SETBP1 SSPN STAP2 STARD13 TBL1XR1 TEX264 TFF2 THOP1 TIMM50 TMEM147 TMEM238 TMEM266 TRABD2B TRIM44 TRMU TUFM UCP1 UQCRQ USP2 ZNF672

Column: Table_3.XLSX-Sheet1-Supplementary_Table_3_Primers_used_for_RT-qPCR
Genes (6): ACO2 GAPDH IMMT MRPL12 MRPS27 TUFM
